Paper: PMC11834253
Source: Rummagene, which extracts columns of genes from supplementary tables. Genes are given as human symbols even where the study used another organism, and not in the table's order.

Column: Table2.XLSX-Sheet1-Gene
Genes (37): ACTC1 ADCY2 ADCY8 APOBEC2 APOBEC4 ATP2B2 CACNA1A CHRNA4 COL6A2 CYP2A6 CYP2C9 EPHB3 FANCM FGR GALNT14 GDNF GRIP1 GRM7 HLA-B HNF4A KALRN LNX1 MTUS2 NGF NTRK2 PIK3CD PIK3R2 PLXND1 PPARGC1A PRELP PRKAR2B PRKCE PTGER3 PTN SNCA TF TGFB2

Column: Table1.XLSX-1-STRING
Genes (151): A1CF AKAP9 AKT1 AKT3 ALK APC APOBEC3B APOBEC3C AR ARID1A ARID2 ATM ATR B2M BDNF BRAF BRCA1 BRCA2 CAMK2A CBL CD209 CDH1 CDKN1A CDKN2A CELSR2 CHD4 CLTC CREBBP CTNNB1 CYP1A1 CYP3A4 DCC EGF EGFR EGR1 EP300 EPHA2 EPHB1 ERBB2 ERBB3 ERBB4 ESR1 EZH2 FABP1 FASN FAT1 FAT4 FGF2 FGFR1 FGFR2 FGFR3 FGFR4 FLNA FLT4 GATA3 GFRA1 GFRA2 GPC3 GPC5 GRIN2A GRIN2B HGF HLA-A HRAS HSP90AA1 HSPG2 IGF1 IGFBP3 IL6ST IRF4 JAK1 JAK2 JAK3 JUN KDM6A KDR KIT KMT2A KMT2C KMT2D KRAS LAMA1 LRP2 MAML2 MAP3K1 MCL1 MED12 MED13 MET MTOR MUC16 MYC NCAN NCOA1 NCOA2 NCOR1 NCOR2 NF1 NFE2L2 NOTCH1 NOTCH2 NOTCH3 NOTCH4 NRAS NRG1 NRXN1 NTRK1 NTRK3 PBRM1 PDGFRB PIK3CA PIK3CB PIK3R1 PLCG1 PPARG PRKACB PTEN PTPRC PTPRD RAC1 RB1 RET RHOA ROBO2 RUNX1 RXRA RYR2 S100A2 SALL4 SDC3 SETD2 SMAD3 SMAD4 SMARCA4 SOX2 SPOP SRC STAG2 STAT3 STK11 SYK TCF3 TG TNC TNF TP53 TP63 TRRAP UBB VCAN VEGFA

Column: Table1.XLSX-1-CPDB
Genes (142): ABL1 AKAP9 AKT1 ALK ANK1 APC AR ARID1A ATM ATR ATRX AURKA AURKB BRAF BRCA1 BRCA2 CAMK2A CASP8 CAV1 CBL CDH1 CDKN1A CHD4 CLTC CLU COL1A1 COL2A1 CREBBP CTNNB1 CUL1 CUL3 CXCL12 CYLD EGFR EGR1 ELN EP300 EPHA2 ERBB2 ERBB3 ERBB4 ESR1 EWSR1 EZH2 FAT1 FAT3 FBLN2 FBN2 FBXW7 FGFR1 FGFR3 FLNA FOXA1 GRIN2A H3C1 H3C2 HGF HIF1A HRAS HSP90AA1 HSP90AB1 HSPG2 HTT IQGAP1 JUN KDM6A KDR KIT KMT2A KMT2C KMT2D KRAS LAMA1 LMNA LRP1B LRP2 MAP3K1 MAPK1 MDM2 MET MKI67 MMP1 MMP3 MMP9 MTOR MUC16 MYC MYH9 NCOA1 NCOR1 NCOR2 NF1 NF2 NFATC2 NFE2L2 NOTCH1 NPM1 NRG1 NTN1 NTRK1 NTRK3 PARP1 PBRM1 PDGFRA PDGFRB PIK3CA PIK3R1 PLCG1 PPARG PRKACA PTCH1 PTEN PTPRB PTPRC PTPRD RANBP2 RYR2 SMAD2 SMAD3 SMAD4 SMARCA4 SOX2 SPOP SRC SRRM2 STAT3 SVIL TFF1 TG TGFBR2 THBS1 TP53 TP63 UBE2I VCAN VHL VIM XPO1 YWHAE YWHAQ YWHAZ ZBTB16

Column: Table1.XLSX-1-IRefIndex_2015
Genes (122): ABL1 ACVR2A AKT1 ALK ANK1 APC AR ARID1A ATM ATR ATRX B2M BIRC6 BRAF BRCA1 BRCA2 CASP8 CAV1 CDH1 CDH13 CDKN1A CDKN2A CHD4 CLTC COL1A1 COL2A1 CREBBP CRP CTNNB1 CTNND2 EGFR ELN EP300 ERBB2 ERBB3 ERBB4 ESR1 ETS1 FANCA FAT1 FBXW7 FGFR2 FGFR3 FLNA GATA3 GRIN2A GRIN2B HRAS HSPG2 IGFBP3 IL17A IL6ST IRS4 ITGB1 JAK1 JAK2 JUN KDM6A KDR KIT KRAS LAMA1 LCK LRP1B LRP2 MAP3K1 MET MMP3 MUC16 MUC4 MYC NCOA1 NCOR1 NCOR2 NF1 NFE2L2 NOS3 NOTCH1 NOTCH2 NRXN1 PARP1 PBRM1 PBX1 PDGFRB PGR PIK3CA PIK3R1 PLCG1 PRKCD PTCH1 PTEN PTPN11 PTPRB PTPRC RARA RB1 RUNX1 RUNX1T1 RXRA RYR2 SMAD2 SMAD3 SMAD4 SMARCA4 SPARC SPOP SRC STAT3 SVIL SYK TG TGFBR1 TGFBR2 THBS1 TP53 TRRAP VAV1 VCAN VHL VIM YWHAZ ZBTB16

Column: Table1.XLSX-1-IRefIndex
Genes (116): ABL1 AKAP9 AKT1 APC AR ARHGEF12 ARID1A ATM ATR AURKA AURKB BIRC6 BRAF BRCA1 BRCA2 BUB1B CASP8 CAV1 CBL CDH1 CDKN1A CDKN2A COL1A1 COL2A1 COL3A1 CREBBP CSMD3 CTNNB1 CUL1 CUL3 DCC E2F1 EGFR EGR1 EP300 ERBB2 ERBB3 ERBB4 ESR1 EZH2 FAT1 FAT3 FAT4 FBN2 FBXW7 FGFR3 FLNA GPC3 GPC5 GRIN2A GRM3 HRAS HSP90AA1 HSP90AB1 HSPG2 HTT IQGAP1 JUN KIT KMT2C KMT2D KRAS LAMA1 LRP1B LRP2 MAP3K1 MET MMP1 MMP3 MMP7 MMP9 MTOR MUC16 MUC4 MYC MYH11 MYH9 NCAN NCOR1 NCOR2 NOTCH1 NOTCH3 NRAS NRG1 NRXN1 NTRK1 PDGFRB PIK3CA PIK3R1 PIK3R5 PLCG1 PPARG PTEN PTPRC RANBP2 RB1 RXRA RYR2 SMAD2 SMAD3 SMAD4 SOX2 SRC STAG2 STAT3 TBX3 TGFBR1 TP53 UBB VCAN VHL VIM XPO1 YWHAE YWHAZ ZBTB16

Column: Table1.XLSX-1-Multinet
Genes (126): AKT1 ALK ANK1 APC AR ARID1A ATM ATR BCL11A BCL3 BCL6 BCLAF1 BRCA1 BRCA2 BTK CASP8 CAV1 CDH1 CDKN1A CDKN2A CHD2 CHD4 COL1A1 CREBBP CSMD3 CTCF CTNNB1 CUL1 CUL3 DCC E2F1 EBF1 EGFR EGR1 ELN EP300 EPHA3 ERBB2 ERBB3 ERBB4 ESR1 ETS1 EZR FANCA FBLN2 FBN2 FBXW7 FGFR2 FGFR3 FGFR4 FLNA FOXA1 GATA1 GATA2 GATA3 GFRA2 GRIN2A GRIN2B HGS HRAS HSP90AA1 HSPG2 HTT IRS4 ITPR3 JAK1 JAK2 JUN KDM6A KRAS LAMA1 LRP2 MAX MED12 MET MME MMP9 MTOR MUC16 MYC NCOR1 NCOR2 NFE2L2 NOTCH1 NOTCH2 NRXN1 NTRK3 PAX5 PBRM1 PDGFRA PIK3CA PIK3R1 PLCG1 PTEN PTPRC RAD21 RB1 RET RHOA RUNX1T1 RXRA RYR2 SMAD4 SMARCA4 SPI1 SPOP SRC SRRM2 STAT3 SUZ12 SYK TAF1 TAL1 TCF12 TGFBR2 THBS1 TP53 TP63 TRRAP VCAN VHL VIM YWHAZ YY1 ZBTB16 ZEB1

Column: Table1.XLSX-1-PCNet
Genes (136): ABL1 AKT1 AKT3 APC AR ARID1A ATM BCL2 BRCA1 CAMK2A CAV1 CCL2 CD44 CDH1 CDH11 CDKN1A CLTC CLU COL1A1 COL3A1 CREBBP CSF1R CTNNB1 CXCL12 CXCR4 CYP3A4 EGF EGFR EGR1 ELAVL1 EP300 EPHA2 EPHA3 ERBB2 ERBB3 ERBB4 ESR1 ESR2 FAT1 FAT4 FGF2 FGFR1 FGFR2 FGFR3 FLNA FLT4 FOXA1 GRIN2A GRIN2B GSK3A HGF HIF1A HNF1A HRAS HSP90AA1 HSP90AB1 HSPG2 IGF1 IGF1R IL1B IL6 JAK1 JAK2 JAK3 JUN KDR KIT KLK3 KMT2C KMT2D KRAS LCK LEF1 LEP LRP2 MAPK1 MAPK3 MET MMP2 MMP9 MUC16 MYC MYH11 MYH9 MYOD1 NF1 NOS3 NOTCH1 NOTCH2 NOTCH3 NRG1 NRXN1 NTRK1 NTRK3 PARP1 PAX3 PAX7 PDGFB PDGFRA PDGFRB PIK3CA PIK3R1 PIK3R5 PLAU PPARG PRKCB PRL PTEN PTGS2 PTPRD PTPRT RB1 RET RHOA ROS1 RUNX1 RYR2 SMAD4 SOX2 SPARC SRC STAT3 SYK TAF1 TBX5 TGFB1 THBS1 TNC TNF TP53 TP63 VCAN VEGFA VIM XPO1 YWHAZ
